Paper: PMC10240488
Source: Rummagene, which extracts columns of genes from supplementary tables. Genes are given as human symbols even where the study used another organism, and not in the table's order.

Column: jp3c01694_si_001.pdf-2-Unnamed_1
Caption: jp3c01694_si_001.pdf
Genes (8): C5, C2, C6, C7, C12orf57, C9, C4A, C3
